Gene lists read by software from the paper's tables and supplementary files (Rummagene). Names were converted to human gene symbols, whatever the organism studied; row order is not kept.

Genes (21): ACBD6, AGR2, CIROZ, CNPY3, FAT1, FBRSL1, HID1, KCTD3, NME5, NOTCH3, NRAP, PAN2, PAPPA2, PPP1R21, RBL2, SCLT1, SMG8, THPO, TMEM218, VPS50, ZNF699
Column: main.nxml-Table_1-Gene

Genes (87): AFF3, AGR2, ASTN1, ATP9A, BLOC1S1, CAP2, CBY1, CCDC134, CHD5, CHD6, CIROZ, COL4A6, CTR9, DIP2B, DISP1, DMXL1, DNAJC13, EIF3F, FAM177A1, FAT1, FBRSL1, FOXA2, FRYL, GUF1, GYG2, HID1, IFT57, IKZF3, IL6R, ITFG2, JMJD1C, KCNN2, KLF7, KSR2, LARS1, LGI3, LMBRD2, MCM8, MLIP, MMP15, MRPL12, MRPL47, MTPAP, MYSM1, NAPB, NEK10, NME5, NRAP, NRXN2, PAN2, PAPPA2, PCDHGC4, PHF21A, PLK1, PPP1R13L, PRDX3, PRICKLE2, PRKAR1B, PRR12, RAB11A, RALA, RAP1B, RAP1GDS1, RASA2, RBL2, RFWD3, RMP64, RRAGD, SCAMP5, SCLT1, SHANK1, SHQ1, SLC10A1, SLC25A43, SLC45A1, SMG8, SOX17, TAF4, TAF8, THPO, THSD1, TMEM218, VAX1, VPS50, WIPI2, ZNF526, ZNF699
Column: mmc1.xlsx-Supplementary_Table_1-Gene

Paper: PMC11613557
